Paper: PMC10087484
Gene lists read by software from the paper's tables and supplementary files (Rummagene). Names were converted to human gene symbols, whatever the organism studied; row order is not kept.

Column: AAS-67-94.nxml--Unnamed_0
Caption: Thirty‐eight patients had poor grade cEEG (seven patients grade **2**)  ROCAUC values (95% CI) of admission biomarker levels for predicting poor grade continuous EEG recording of the 48 h after OHCAPCThsCRPOPNMPOResistinPCSK9NSENFLLactate
Genes (5): MPO, NEFL, ENO2, SPP1, PCSK9
